Gene lists read by software from the paper's tables and supplementary files (Rummagene). Names were converted to human gene symbols, whatever the organism studied; row order is not kept.

Genes (6): JUP, ONECUT2, CALCR, ONECUT3, ENO3, TDO2
Column: fvets-12-1530419.nxml-Table_3-Items; fvets-12-1530419.nxml-Table_4-Diet

Genes (5): ONECUT3, JUP, CALCR, ONECUT2, TDO2
Column: Table_1.DOCX-0-Unnamed_0

Paper: PMC11821959
